Paper: PMC7174377
Source: Rummagene, which extracts columns of genes from supplementary tables. Genes are given as human symbols even where the study used another organism, and not in the table's order.

Column: 41467_2020_15596_MOESM6_ESM.xlsx-Sheet1-Unnamed_0; 41467_2020_15596_MOESM4_ESM.xlsx-tableS1-ID
Caption: median (of medians) coverage achieved was 161× (min 43×, max 218×) (see Supplementary Data **3)**  Supplementary Data 3
Genes (5): ARHGEF1, ARHGEF3, GABARAPL2, NSUN2, TRMT5
